Paper: PMC11574045
Gene lists read by software from the paper's tables and supplementary files (Rummagene). Names were converted to human gene symbols, whatever the organism studied; row order is not kept.

Column: 44318_2024_257_MOESM1_ESM.pdf-1-Gene_name_human
Genes (10): RFXANK LDOC1 EMSY CCN1 CCN2 VGLL4 CTCF YY1 ARID3B ACTB

Column: 44318_2024_257_MOESM3_ESM.xlsx-Sheet1-Dataset_EV1_Z_score_analysis_of_the_condensed_fraction_for_each_TF_in_HEK293FT_cells_upon_upon_their_being_starved_of_glucose
Genes (690): TAF11 SP100 TAF1C RCOR3 KLF9 SIX1 TADA1 TAL2 ETV2 THAP8 NR5A1 TFAP2E SUPT3H GLI4 ZNF517 SRY HMBOX1 IKZF2 SUPT4H1 ZNF77 FOXS1 KLF10 CARF ZNF488 PRRX1 NR2F6 PA2G4 TSG101 HNF4G NFATC3 ANKRD1 TRIB3 ELK1 FOXA1 RAN ZNF250 ZNF500 HOXD12 PHF5A EPAS1 ZNF34 HES5 HOXA11 CEBPG ZNF529 RFC1 SPIB ZNF563 NFIL3 MEF2D MECOM SUMO1 ZNF567 SMYD1 HOXC11 ZNF302 PRKRA NFX1 TCFL5 DPRX SSX5 ZNF550 GTF2A1 MLLT10 SETD7 RYBP HOXD1 WIZ PAX6 MTDH IKZF1 ZNF132 ZNF184 RHOXF1 TBX20 ERCC3 TFAP2D TFDP3 NKX2-8 ZNF768 ABT1 LBX2 YBX1 CEBPE CLOCK ZNF800 FOXD4L4 ZNF555 HOXD10 ZNF19 UBTF STAT5B TBX19 ZNF695 ZNF670 ARID1A ZNF512 MYCBP FOXI2 PDX1 EGR3 ATF2 CDX1 CREB3L3 TWIST1 SSX3 BATF2 CERS3 TFAP2C LIN28B DMRTA1 CHD6 FOXD4L5 NKX2-2 SUV39H1 POU3F3 ERF ZGLP1 TADA2B SSX1 RNF6 JUP POU3F2 TULP4 EID1 SOX21 HMG20B RAD21 THRA VAX2 EZH1 ZBED2 ZNF679 ZNF747 ZSCAN1 HEYL NRBF2 DDX17 RHOA ZNF432 ZNF559 ELOB HLX ZNF384 KDM5C RNF14 THAP10 ZBTB7B FOXE3 MYT1L HOXD4 ARID3C CDX2 ZNF626 MSX1 TSHZ1 IRF8 ZNF572 ETV7 RREB1 MXD3 HOXC5 RFX1 ZNF10 MSGN1 ZNF490 EGR2 IRF9 LYL1 FOXO3 SMAD1 KLRG1 IRF3 HOXB4 ZNF496 ARNT2 SMAD4 PIAS2 FOXD4L1 FOXP4 HDAC8 TRPS1 PHOX2B NFKB2 DLX6 DMBX1 HOXA9 IRF5 ZNF621 PRDM1 TCF25 GTF2I VSX2 ZEB2 IKZF3 HOXB7 POU2AF1 DMP1 MIXL1 BIRC3 MXD4 ADNP NUP62 HES3 SP7 ZFP69B RUNX3 BCL11B NFIX KLF7 EN2 RUVBL2 HES2 HOXC4 ING2 ZNF680 ZNF257 TLE5 CREB3L2 HDGF HMG20A FHL2 GATAD2A PRDM12 THAP1 CNOT3 CREB1 ZNF581 RBM14 ERCC2 ZNF791 ZNF454 ZNF223 PURA ZNF689 DBX2 ZBTB6 RXRG ZNF273 CREBL2 FOSL2 BMAL1 FOXR1 BCL11A GTF2IRD1 ZNF433 ATOH8 ATF7 CREB3 SIX3 CREB3L1 TEAD4 NOTO TFEC ZNF829 SMARCD1 ZNF556 ZDHHC17 SOX10 ZNF136 ATF1 ZNF41 MYNN FOSL1 SOX2 GLIS3 TWIST2 PQBP1 ZNF175 ZNF267 ZNF549 GLI1 MDFI SPZ1 ZNF213 TERF2 DLX4 PBRM1 BORCS8 YY1 ZFP36L1 DYRK1B HES1 PAX9 FOXR2 ZBTB48 PCBD1 NRIP1 SIRT2 RBBP8 PAX2 HDAC1 ZNF227 JADE2 RXRA KAT7 ESRRA CREM TULP2 TGIF2LY HOXB13 ST18 ZNF174 HSFY1 LHX6 HOXB5 FOXH1 TRIP4 NKX6-3 NFKBIA ZIC3 SOX11 SMARCE1 RERE CARHSP1 MED7 ZBTB37 DRAP1 SCX GATA3 SMARCD3 LIN28A AATF NEUROG3 TGIF2 ZNF221 FOXA3 HIVEP2 SETDB1 EED RFX6 HHEX ZFAT FOXI1 ZNF239 DLX5 PITX3 MEF2A TOX HSF1 NR3C2 GLI3 PFDN5 LEF1 ILF2 XBP1 HOXC9 TRERF1 TEAD3 ZNF354A FOSB ZNF501 BLZF1 RAX2 GLI2 SCRT1 MDM4 NFKBIB DLX3 LITAF MNAT1 ZNF587 OSR2 ELF1 ASCL2 FOXF2 KLF13 GATAD1 TOB1 TRIM16 SMARCC2 MAX ZNF540 ZNF333 CERS6 HOXA3 ETS2 SNW1 THRB ZBTB26 ELK4 TSC22D2 TOX2 ZSCAN23 TAF9B ZNF586 ZNF296 PBX3 OTX1 ZNF639 SOX17 ZNF576 JDP2 NEUROG2 NEUROD1 GDNF SP8 ZNF205 PCBD2 BACH1 ZNF57 TAF9 NFIC WNT3A DDX20 XRCC6 GTF2A1L ARID4A TCF24 ZNF177 ZNF707 PRDM16 NPM2 LBX1 CDK2 ZNF92 MEIS3 RFX4 GRHL3 ACTL6B ZBTB8A ZNF197 YEATS4 SP110 FOXB2 PRDM13 ARX ARL2BP SP4 NFIB PNRC2 ACTL6A ZFP1 GMNN MYOG PRDM10 LMO1 SNAI2 IRF2 NKX2-5 MLXIP SMARCC1 ZSCAN22 WDHD1 PRMT2 NFATC1 ZSCAN5A TLE2 E2F8 ZNF165 HDAC11 RSF1 ZBTB5 ZBTB44 HLF ENY2 ZBTB14 TADA3 HOXA5 PRDM4 TLX2 HMGN3 MAEL OVOL3 ZNF404 MED6 CRY1 LMCD1 PPARD TADA2A BATF3 ZNF416 APBB1 TAL1 ZBTB17 TBX6 DAXX SMARCB1 RLIM ZNF37A BHLHE41 YAF2 DMRTB1 PROX1 CNOT2 AIRE SIX6 SIM1 BCL6B FOXN2 TBR1 EHF KDM5D CCNH POU4F1 STAT5A ZFP37 FOXD4L3 ZBTB38 SNAPC4 ZBTB21 FEZF2 MED17 ZFY TCF21 NKX3-1 SOX14 IFI16 ZNF230 USP49 ZNF530 CDKN2C RP1 LHX8 SOX5 CBX2 OLIG1 POU3F4 POU3F1 EDF1 ZNF320 ZFP92 ZSCAN10 KMT5A TAF12 GFI1B TRIM32 SIX2 SMARCAD1 KLF16 CREB5 NFYB ZNF677 NKX2-6 RNF2 ETV1 CALCOCO1 ZNF18 ZNF22 ZNF548 NKX6-2 MTF1 VSX1 SCAND1 HSFX1 JUNB HMGB1 DLX2 MEOX1 PRDM8 MAFG NEUROD4 NOC2L FIGLA KLF15 OSTN OLIG3 HMX2 ZXDA CTBP2 HOXA10 GPS2 TIGD4 IRF1 CHAF1B PRDM2 SALL1 NEUROG1 THAP4 BBX FLI1 GATA2 PHF19 LHX2 ZNF671 ZDHHC18 ELK3 MYSM1 ZNF562 ZKSCAN3 POU5F2 LHX3 ZNF254 FOXM1 EMX1 HELT PGR ZBTB24 ZNF345 IFNB1 SP1 DDIT3 ARRB1 ZNF484 SMAD7 HOXC13 NEUROD6 NKX3-2 ETV6 GFI1 HOXB8 AEBP2 LMX1B KLF6 BNC2 SOX15 TSHZ2 REXO4 AFF3 ZZZ3 CCNC ID4 ZSCAN2 HOXA6 SMAD3 BARHL2 PATZ1 CDIP1 BHLHA9 YBX3 HAND1 PCGF6 MAGED1 ZNF785 RHOXF2 NFIA ZBTB4 OVOL1 GCFC2 SOX7 EPC1 ASCL3 ZBTB16 RFX5 BHLHE22 HOXA1 RARB C1QBP PITX1 ZNF329 ZNF212 MESP1 CEBPD THAP6 NSD2 ELF3 SMAD5 PSMC3 ZNF483 PEX2 POU2F2 ZKSCAN8 CDY2B FEV HOXD11 ARID5B PHOX2A POLR3C ZNF473 TCF15 CALR ZNF133 GSC2 HSBP1 ASCL4 VENTX ZNF417 SND1 GBX1 ZBTB43 ATF3 BACH2 SP6 USP22 ZNF596 GABPB1 PIAS4 LCOR PRDM14 POU2F1 FERD3L COPS5 CERS4 HOXC10 ZNF770 C1D NPM1 ASH2L TEAD1 BANP

Column: 44318_2024_257_MOESM4_ESM.xlsx-Sheet1-Dataset_EV2_TEAD4-interacting_proteins
Genes (190): ZFP91 SMARCB1 FAM181A CDKN2AIP CTCF RCOR1 ERCC2 CCDC124 LDOC1 SMARCD2 MRTFB VASP MED28 PRDM14 MTUS2 SAT1 CRTC3 JUN POU2F1 ARID3A KRT27 RPA1 LRWD1 ZBTB35 CHD4 GTF3C2 PURA RBBP4 ZNF658 TFCP2 HOMEZ PARN RNF20 VGLL2 INCA1 ZNF24 NUTM1 RUNX1 SMARCD3 SMARCA4 BRCC3 BRD4 TLE4 ZNF148 BAHCC1 WAC RABGEF1 MCM4 VGLL3 TLE1 GATAD2A TARDBP MSANTD2 SMARCC2 DRAP1 SNX6 MED24 DYDC1 CTBP1 CCDC6 RCOR2 UBAP2L RCOR3 CSDE1 MED20 TBL1XR1 KIAA0753 NCOR1 SKI TRIM27 USP7 SMARCC1 GTF2E2 EMSY MED16 TLE3 WDHD1 TADA1 CCNDBP1 RECQL DLGAP5 KDM1A ZNF143 RFX5 WDR45 MED27 YAP1 SMU1 TFE3 TRIM28 CEP70 GCFC2 MYPOP TEAD2 RTRAF TAF12 CCDC47 CEP55 SP2 TAF6 ZNF429 HDAC2 BRAT1 TCF4 HDAC1 TRIM54 TADA2A KRT31 GNB1L BAP1 SATB1 FBXO7 VGLL4 GTF3C1 MED8 ILF3 GOLGA2 PFKM FBXW2 NFKB1 TRIM24 TEAD1 RUNDC3A RFXANK RASSF10 AMOTL1 TRIM25 ZNF384 STAT3 TRIM3 MED15 PNMA1 LZTS2 VTA1 TLE5 RAD18 DLG3 LRRC59 TEAD3 MED1 SUDS3 HAUS1 ZNF655 GTF3C3 EBF3 VGLL1 WWTR1 FN1 UCHL1 SMARCE1 PRKAR1B GATAD2B VPS52 TFDP1 ILF2 TRIM33 RBX1 SESTD1 YY1 RAD21 GTF3C5 ZBTB33 WIPI2 SMARCA5 SSX2IP ZNF569 TAF9B KRT40 MEF2D NCOA6 TEAD4 MED18 TADA3 ARID3B SORBS3 CDR2 RELA SMARCD1 MED6 UBE2M DDX21 CCDC85B CCDC125 MYH7 TRAF1 CCDC172 CCDC174 ZNF570 LYPLA1 MED31

Column: 44318_2024_257_MOESM5_ESM.xlsx-Sheet1-Dataset_EV3_Altered_genes_in_HGC-27_cells_treated_with_GLUP
Genes (123): OGN GOLGA8R AMOTL2 MVP TEAD2 CPO SLC38A3 SHANK2 CCN2 YLPM1 LIMS2 SCARA5 LINC02210-CRHR1 STK3 AQP1 AMOTL1 ACTG2 MAPK14 FAT4 FRMD1 MOB1B EDNRA DOK7 LATS2 GJB2 IGFBP3 CHAC1 GRIK3 AMOT NEK8 CYS1 MARK3 LIMD1 KLHDC7B PJA2 GDF15 RYR3 RIPOR3 FGFBP1 WTIP CIT OR1L3 SOX11 DCHS1 VGLL4 CXCL14 FEZ1 ENTPD8 CASP3 PTPRCAP PYGM ABCB5 TEAD1 HSD17B2 NPR3 BMPER EMILIN2 CCNA2 CCN1 SAV1 AMIGO2 CYB5D1 FZD4 WWC3 TGM1 LATS1 POU2AF2 CNDP1 NAP1L2 PKDCC COL15A1 FHOD3 JPH4 CGB5 TJP1 PCP4 EMP1 STK4 MOB1A CDH3 NF2 MAP2K3 BDNF DVL2 SH3GL2 NPHP4 ALDH1A1 AJUBA CREB5 OLFML2B TEAD4 YWHAE INMT PI15 FUT1 PLEKHH2 COL14A1 SCHIP1 TAGLN HS3ST5 NGFR JUN FBN3 CALB2 FGF21 CHRD CPNE5 WWTR1 TSPAN18 KRT4 MOB3B WWC1 TPM3 YAP1 ICA1 DKK2 SBSN C10orf105 AXL FBXO32 OCLN KANK4 WWC2
